Source: Rummagene, which extracts columns of genes from supplementary tables. Genes are given as human symbols even where the study used another organism, and not in the table's order.

Genes (14): CXCL10 CXCL13 CXCL9 GFAP IFNG IL10 IL13 IL17A IL2 IL4 IL5 IL6 TNF TNFSF13B
Column: ACN3-12-855-s001.docx-1-Table_S2_Comparison_of_CSF_analyte_concentrations_between_GFAP-IgG-positive_patients_and_controls

Paper: PMC12040519
